Paper: PMC5832431
Gene lists read by software from the paper's tables and supplementary files (Rummagene). Names were converted to human gene symbols, whatever the organism studied; row order is not kept.

Column: 41419_2017_Article_125.nxml--Unnamed_0
Caption: been identified. We have summarized their implications into MAMs signaling and ALS/HMSN in Tables **1**  Overview of the main MAMs connector proteins and their involvement in ALS or HMSN diseasesTethering proteins complexesMFN1/2VAPBPTPIP51Linkers regulating calcium exchangeIP3R3GRP75VDAC1Linkers implicated in induction of mitochondria-induced apoptosisBAP31FIS1PACS-2
Genes (7): BCAP31 FIS1 HSPA9 ITPR3 PACS2 VAPB VDAC1
